Paper: PMC4380798
Gene lists read by software from the paper's tables and supplementary files (Rummagene). Names were converted to human gene symbols, whatever the organism studied; row order is not kept.

Column: NIHMS660363-supplement-4.xlsx-Top250_higher_in_Patient-SYMBOL
Caption: were downregulated in patient skin fibroblasts, and 445 genes were upregulated in patient samples (**Supplementary Table 3**)
Genes (240): MEX3B, HES1, AKR1C3, LMO4, CDCA7, EPB41L3, CSTA, MAN1A1, SOST, TMEM119, MT1X, DDX10, HEPH, ERAP2, MN1, HOXB4, COLEC12, SERPINB9, IL13RA2, PLA2G4A, SERPINH1, TFRC, LDB2, CXCL5, RCAN1, CDKN1C, AGTR1, PGD, PSAT1, ZNF804A, TBX15, PTGES, FBLN1, CXCL3, IRX2, FGF13, FOXD1, SESN3, ABAT, CSMD2, CEP15, STK26, PEAR1, MMP1, THRB, SLC16A1, EMX2, SORBS2, SYBU, SNAI1, DOCK4, RASL11B, CPE, SEPTIN6, PRKAR2B, CDC6, CPS1, TMSB15B, EIF4E3, DIRAS3, FJX1, MYC, ZFP36L2, FBL, HOXC8, BCL11B, CRISPLD2, COL10A1, MX2, SOX9, MKNK2, ZNF100, MATN3, CXCL14, FAM20C, MNS1, WDR76, GALNT14, IL1R1, PTGFRN, GLIS1, CCN4, ARHGEF26, GPC6, NMI, TWIST2, KIT, ENPP4, JAM2, EPSTI1, GEM, ATL1, FBXO32, NQO1, ENPP2, APLNR, EXO1, MSX1, EMILIN2, TLE3, ST8SIA2, OLFML3, HOXB5, ANKRD6, POLE2, NMU, GBP5, CDK4, OLFML1, PLEK2, LRP11, MCC, HOXB6, SLIT2, TNFAIP6, HOXC5, KCTD12, HELLS, IRX1, HOXB2, PLOD2, B3GLCT, RPS23, ECM2, PNMA8A, CLU, AKAP19, AKR1C1, PXK, NPTX2, PTGER2, DPT, HOXC4, ZNF300, PM20D2, KCTD15, ADRA2A, GFPT2, NEFM, NETO2, B4GALT6, NEDD4, EPAS1, ASNS, MYB, GCA, OLFM1, SLC35E2B, ITGA2, RSPO3, PLAC8, NDNF, LRP4, HOXB7, TNFRSF10A, IRAK3, MAFB, NDRG1, MCM2, POSTN, MZT2A, VCAM1, IER5L, ZWILCH, LRRC32, PLXNC1, MCM10, CXCL1, VWA5A, LOXL1, TRAM1L1, TBX5, TGFB1, SFRP2, BNC1, SAMD9, ENOX1, FAP, PCSK5, GABRE, CCDC8, RGCC, B3GNT5, DACT1, ID2, RFC4, SPON2, IL20RB, DTL, ITGA8, CFH, SLFN11, H1-1, PGF, GREM2, ACP6, CLEC2B, GXYLT2, GINS3, B3GALNT1, MCM3, TAF4B, MCM7, HOXB3, MAN1C1, ZNF711, ZIC1, HOXD3, IGFBP2, PEG10, CSGALNACT1, FAM169A, RUNX3, RRM2, MEST, ALDH1A1, F2R, NNMT, SLCO2A1, TMEM100, SYNDIG1, SDC1, FLVCR1, MATN2, PARP1, HOXD8, SELENOP, CCNE2, SAT1, DEMA1, KIF15, ZNF587B, CENPQ, DIO2, HOXD1, ID4, PRIM1, PDGFRA, SPMIP4, CXCL6

Column: NIHMS660363-supplement-4.xlsx-Top250_lower_in_Patient-SYMBOL
Caption: were downregulated in patient skin fibroblasts, and 445 genes were upregulated in patient samples (**Supplementary Table 3**)
Genes (233): PDGFC, SPRYD7, SUGCT, LHX9, SGIP1, ARHGAP29, PAWR, SPATA18, DCLK2, MFGE8, TIPARP, HOXA1, CDA, NAAA, NAV3, SIDT2, PKIA, NEXN, COPZ2, SYNPO2, SHROOM3, IRF6, CITED2, CYB5R1, NEK7, THBS2, HOXC11, MIOS, MOXD1, P2RX5, ELL2, RAB23, COL13A1, FAS, INHBA, TSPAN10, PPP1R13L, MYLK, DOCK2, HSPA12A, CAVIN2, ALDH1B1, TTC13, TK2, KATNAL1, RBM24, ACAN, MYPN, MYOCD, CYS1, TST, SCG5, LYPD1, MSRB3, SERINC2, KRTAP1-5, SLC67A1, HEBP2, SERHL2, SULF1, WNT5A, KLF4, ACYP2, NDFIP2, SLC22A4, HMCN1, LRRC1, CCDC9B, CAP2, AJAP1, NRP2, MYBL1, CSF2RB, GLIS2, PDLIM5, WNK4, BAIAP2L1, MKX, DOP1B, THBS1, PPP1R36, KRTAP2-3, VEGFC, NEGR1, EZR, POLD4, PSG2, KRT34, APLP1, P4HTM, C1orf54, GNAI1, GSTT1, FGF1, MECOM, OTUD3, PRSS23, PCDHB14, SORT1, USP53, CLHC1, RAB3B, MOSPD2, KIRREL3, ERGIC1, CRLF1, SLC44A2, TAGLN, SRGN, ITGB1BP2, COL4A2, SEMA3A, ZMAT3, PDE1C, PYROXD2, ITPRID2, WFDC1, H2BC5, MACIR, AMIGO2, LUM, MEIS2, ANO10, TNFSF4, GATA6, RNF150, MLPH, GLRB, FNDC4, XG, ACTA2, TMEM87B, PCED1B, TOR4A, NEDD4L, SEMA7A, TSPAN2, FABP3, PTPRR, SLC16A2, NTNG1, IRAG1, CLEC3B, SYNPO2L, GSTA1, PCYOX1L, ISG15, NLGN1, KRTAP1-1, SSTR1, IL12A, DSP, KCNMA1, OXTR, H2BC12, MYH2, C1orf53, COL4A1, SPOCD1, HOXC10, PLCB1, MRAP2, GRIA3, BEX4, TSPAN13, LMOD1, SHISA4, LAYN, GSAP, CD163L1, HAPLN3, PYROXD1, BEND6, PSTPIP2, ZDHHC21, MANBA, GPRASP1, SCFD2, TNS1, IFIT1, SLC17A5, MCAM, ITGA3, FCRLA, F10, LIMS2, IRS1, FAM228B, SLC1A1, COL15A1, AHR, IGFBP7, HMGA2, ODAD2, TNFRSF10C, TRPC4, PGBD3, SGCG, FCHSD2, LOXL3, TUFT1, RIPK2, CNN1, LIPA, SPATC1L, HPCAL1, INHBB, KCTD4, ULBP2, CD68, SLC16A5, MOK, KRT14, HOXA11, KAT2B, FNIP2, F3, MGST1, SPOCK1, NTN4, TRPV2, RAP1A, MB21D2, SPDL1, SYPL2, MYL9, KRT19, C1QTNF3, GDF15, CFAP119, MC4R, HCLS1, VEPH1

Column: NIHMS660363-supplement-7.xlsx-CHOPS-gene
Caption: and 5c, we scored 302 up-regulated genes and 216 down-regulated genes in CHOPS syndrome (**Supplementary Table 6**)
Genes (438): F2R, HTRA3, ZMAT3, SHE, MEDAG, PPARGC1A, PREX1, AKR1C1, UNC5B, CNTN3, TAGLN, PPP1R1C, PRIM2, HMCN1, PRSS35, MSMO1, IL6, EYA4, JPH2, AGTR1, MAN1A1, ATOH8, GBP5, TEK, WNT16, EEA1, MAFB, ASNS, MAOA, SEMA6D, NDFIP2, RIMS1, PLXNC1, ABCA1, LBH, GPRC5A, PARM1, RIPOR3, OXTR, LYPD6B, HFE, SCFD2, COL7A1, LRRC14, SLC38A1, SPOCD1, SGCG, CDKL2, CD44, CEMIP, FOXQ1, GALNT15, TNFSF4, CSRP1, ELOVL2, KRTAP1-5, LEF1, CRISPLD2, GUCY1A2, PDGFRL, CHI3L1, YIF1B, DKK1, CDC42EP3, TMEM54, LHX9, SCARA5, RASGRF2, PDE11A, ADRA1D, CPXM1, AKR1C2, ITGA11, ARHGAP28, CNN1, GLCE, CGREF1, PLXDC1, SH2D4A, STK26, HTR7, B3GLCT, DSG2, PALMD, HMGCS1, SLC30A1, DEPTOR, AKR1B1, TRIB3, WNT5A, GPR37, TRPM3, CDC16, COL5A3, SPTLC3, MT1E, LGALS3BP, DOCK4, ATP2B4, CLEC12A, FBXO32, ADGRL2, PLCG2, SLC9A9, SELENOP, HOXA11, FAM167A, PRUNE2, LMNTD1, MFAP5, PCDHB2, ADAMTS5, PTGER3, ODAD2, MPP7, SAT1, MME, H3C8, ENPP5, PLA2G4A, TTC9, SESN2, IL1R1, THSD4, TNIK, H3C10, WDR17, CUL4B, COL15A1, KAZALD1, PPARG, TRIM29, BCAS1, PRPS1, CYP26B1, H3C7, STC1, ACTC1, CDH4, CLDN23, DMKN, DIO2, ARID5B, NTF3, PTGS2, SLC8A1, PHGDH, H3C2, ID4, SNCA, NCAM2, LRRIQ3, PCSK7, RSPO3, MAP7, CADPS2, THSD1, H2AC16, PDPN, GBP4, MEOX2, SACK1C, BMP4, MFGE8, RABAC1, DPYSL4, SYT1, HAPLN3, INSC, HERC6, RASSF2, SCD, HLA-C, ITGA8, ST18, CNNM1, MAP7D3, INA, PDLIM7, MAMDC2, P2RY1, MITF, CPE, ALDH1B1, C1orf115, B4GALT5, PMP22, INSIG1, FZD8, ID3, GRHL1, CPXM2, RGS4, TSPAN15, CLIC3, ALDH3A1, NFATC2, MT1M, PDE1C, PHACTR3, MAN1C1, RGS16, FABP3, ITPKB, STON2, EGFLAM, ARL4C, B4GALT6, IL1RN, ARFGEF3, RASD1, MX2, IL7R, ADH1B, PELI2, CSGALNACT1, MEIS2, FTH1, MMP3, EPAS1, HOXD13, TNFAIP6, SFRP2, SECTM1, SPOCK1, VEGFC, LAMA3, QPCT, COL6A6, COL24A1, USP43, CD4, FAM110B, CAVIN2, PSG2, COL8A1, CPT1C, H2AC12, PDE7B, MBP, MKRN3, TGFBR3, MMP12, F3, LIMCH1, COL4A5, S100A16, CPAMD8, PTPRH, CTSK, PPP2R2B, SLITRK1, FLT1, IGFBP2, HAAO, KRTAP4-11, PDGFC, SAMD12, MXRA5, COL11A1, LOXL4, IL33, NOVA1, TEC, SSTR1, CD151, NPAS1, H2AC13, PADI2, FRAS1, AMIGO2, IGSF10, NDN, COL21A1, SERPING1, OLFML1, FUOM, MMP8, MKX, ITGA4, CNTNAP2, H3C3, S1PR5, ADAM10, PPP1R9A, FBN2, RNF144A, FAM162B, TSPO, TBX15, PAPPA, PSAT1, FAT3, PLG, CYP7B1, EPB41L3, RSPO1, SMYD3, CDH2, MMP27, RGL1, CSRP2, SLC2A14, GLDN, OSR2, ADNP2, ST8SIA2, HEG1, MS4A6A, HPCAL1, COMP, PLCXD3, PRKG2, SYPL2, GPX3, PLCB4, C1orf21, STMN3, EXPH5, EDIL3, ENPP2, TOR4A, MT2A, SPON2, SLC6A15, GATA6, PLPP3, CDA, ABCC9, KCTD12, SESN3, CHAC1, GREB1L, CDKN1C, MALL, MMP1, CCN4, REXO1, ZNF334, SULF1, RUBCNL, EMCN, KCNMB2, BEX4, FAM133A, COPZ2, ICAM2, CD84, STK17B, ANKRD65, CRIP2, ELN, SHROOM3, ARHGAP24, NTM, SHOX, NDNF, IGFBP5, ROR2, CACHD1, EMX2, HAPLN1, C1orf198, MAF, CD36, NTN1, CTHRC1, RND3, SCN3A, H1-3, SOX4, WFDC3, PPP2R2C, ANO3, PSG4, PRRX1, VWDE, FIBIN, SEMA7A, TRAPPC14, LGR4, CRABP2, ERICH5, MYLK, CBS, OSBPL10, PSG1, RETREG1, ICA1, PEG10, SEMA3B, HAND2, NSUN7, ODC1, TBC1D2, PROS1, FMO3, FDFT1, KIT, CELF2, FCMR, PCDH9, IRF6, BEX1, CITED2, TINAGL1, PPP1R14C, FHL2, B4GALNT4, SLC38A4, CCAR1, RBPJ, PRDX6, HMOX1, KRT19, DUSP15, CAMK2N1, SOD2, CFH, MAPK11, ANK3, EIF4EBP1, RAB39B, FRMPD4, TMEM158, PPIL2, PKIB, ME1, TRPC6, TBX1, ANKEF1, AMH, BMPR2, PXK, CLEC2B, LDLR, ERBB4, DCLK1

Column: NIHMS660363-supplement-7.xlsx-CdLS-gene
Caption: and 5c, we scored 302 up-regulated genes and 216 down-regulated genes in CHOPS syndrome (**Supplementary Table 6**)
Genes (268): PPARG, B4GALT6, PALMD, BEX1, MCF2L, EBF2, OLFM1, AMH, TMTC1, PDE6B, CBS, ENPP4, SCIN, ADD2, ST8SIA2, SLC38A4, PTGIS, TGM2, DPT, EFEMP1, RASSF2, NFATC2IP, CAT, FHAD1, AMIGO2, FHL1, ELOVL2, SLC2A5, ITGBL1, SLC38A1, FLT1, LGALS3BP, RAB33A, NLGN4Y, THSD4, MARCKSL1, CDKN1C, EPHB6, SHOX, MMP1, C11orf87, NDNF, KRT19, SCN9A, SGCG, PDGFRL, PLOD2, CHRM2, CDC16, CRIP2, LUM, CCNO, MALL, MGAM, TNFRSF11B, INHBA, TRIM55, PTGER3, FRMD3, PTX3, EIF1AY, KAZALD1, HAPLN3, ELN, DSP, CHRDL1, FRMPD4, LHFPL2, ACTC1, CFD, DACT1, KCNIP3, PAMR1, ARHGAP28, MKX, LSP1, PPP2R2B, GRAMD2B, PTGS1, TLR4, SYNPO2, RAB3B, XG, UCHL1, KRT7, IL6, CPXM2, SERPINE1, AGTR1, JUN, GPR37, PTGFR, CXCL12, GNAZ, HFM1, GRIA1, F2R, CSRP2, CAVIN2, COL8A1, VCAN, PDE1C, LRRC2, TM4SF1, CARMIL1, ACAN, DSG2, GJA1, ZMAT4, LHX9, ANKRD30B, GALNT3, WNT5A, CSF2RB, CSTA, SMIM1, NOTCH3, STMN2, LTBP2, LTBP1, OLFML1, APBA2, ALDH1A1, LBH, SLCO4A1, CPXM1, COTL1, PPP1R9A, KDM5D, TFPI2, SFRP1, ADGRL4, BNIP3, FAT3, FAM43A, FAM133A, GCNT4, PTER, BEX4, LGI1, CRYBB2, ITGB2, SLC13A3, MDK, ISLR, ITM2C, DCLK1, OSR2, STC2, HFE, FGF9, IL33, INHBB, LOXL4, HOXD13, HAPLN1, SULF1, LIMCH1, IGFBP5, PCSK9, ACVR2A, PDPN, TP53TG3D, FOXL2NB, TOX, COMP, PSG4, IRX1, FAM3C, TRIB3, RXFP1, PCDH9, GUCY1A2, CELF2, SMO, GREM2, PLXDC2, DEPTOR, FST, SERPINF1, AR, PLCXD3, COL6A6, IL32, ABCA8, PI16, COL11A1, KCTD16, CYP27C1, PAPSS2, NQO2, FGF7, ZNF185, FBLN1, SLC38A5, DGKB, ARFGEF3, PLAU, A2M, TEK, STON2, POSTN, EBF3, TEC, SBSN, ID2, ROBO2, CAMK2N1, EMCN, CEMIP, SORBS2, TRPC4, CDH2, CADM1, SHROOM3, FBLN5, DDX3Y, OXTR, CDH10, DMD, EPS8, FOXL2, KCNJ2, LDLRAD4, NES, RRAS2, PTCHD4, EPB41L3, DCC, SCG5, FNIP2, STK32B, SEMA3D, SRGN, ACKR3, WNT2, PLPP2, B3GNT5, RASIP1, KCNN4, MFGE8, CCN2, LOXL3, COL15A1, CXCL8, KRTAP1-5, PLEKHG1, CARD6, AKR1E2, KCNJ6, DKK2, TAFA5, MS4A6A, GBP5, EFNB2, TOR4A, DKK1, IRF6, APOL1, SPON2, GREM1, ADGRD1, PSAT1, ERRFI1, ASPA, UTY, ENPP1, SYBU
